Gene lists read by software from the paper's tables and supplementary files (Rummagene). Names were converted to human gene symbols, whatever the organism studied; row order is not kept.

Genes (602): ZFYVE9, IL21R, BTBD3, WASL, TBC1D12, AHCYL2, MAB21L3, SOS2, R3HDM4, SLC5A11, CD9, C5AR1, LANCL3, LCP1, SLC4A4, DHRS11, CD74, LRRC31, DUSP10, XYLB, ATP8A1, SERPINB9, MICB, CHPT1, LRP6, GALNT12, SYTL2, PHLPP2, SRI, DUSP4, RHOH, ATP5MC3, PSEN1, TSPAN3, IQCM, PTPRCAP, FCN1, MAP3K8, PPP1R18, ZNF564, MTMR11, CASP10, MBNL3, STXBP1, PRAG1, ABCB1, TTC6, CDYL2, CTPS1, SRD5A3, PDE3A, ANKRD9, TRAF6, RAB4A, ACOT13, RHBDF2, SEC14L1, LRRN2, GRAMD2B, SLC26A2, RUNX3, CNP, ADAM19, CDC14A, PHLDB2, CARD11, NSUN3, WIPF1, USP48, TTN, LINGO3, EPS8, IL21, FZD5, LMBRD2, DOCK1, GMPR, FOXP2, PPM1A, ALDH1A1, TRPM6, SULT1B1, EIF5A2, NAE1, PPARG, TFEC, SPATA31E1, SP140, WDFY4, LRRC75A, CASD1, PLA2R1, LRP8, BTNL8, WDPCP, USP30, BAIAP2L1, RIPOR2, SLC41A2, BMAL2, PPID, ACVR1B, PRKCB, AK3, PRLR, VDR, MLLT3, PPARGC1A, HELB, CSF3, MARCHF6, ENDOD1, RAC2, EPB41L1, OLFM4, CCDC88C, UGT2A3, RPS6KA6, TMEM59, FAM13A, CES2, TMPRSS2, SELE, CXCL3, EPB41L4B, LRP10, LIPG, PCDHGA11, ALDH1A2, BCL6, RBM17, OTUD7A, RNF138, P2RX5, BRINP3, FAM47E-STBD1, UGT2B7, CD80, SATB2, PDCD4, STK38L, VAV3, ADGRA3, THOC3, MEFV, TRIM36, SLC9A7, GRK3, PKLR, ZAP70, SLC44A1, GLB1L2, CCL24, RNF130, SLC19A3, CDKN2B, P2RY1, MAML3, MTNR1A, HSPA5, VSIG10, PGRMC1, ZNF823, CDS1, KTN1, CHAD, GAB1, YIPF4, ADGRG5, CHN2, ZBED2, PTPRC, THRB, SSTR1, RTN4, MMP28, FDX1, TNFRSF9, NMT2, C1orf54, CLEC6A, URB2, IKZF3, MICAL2, TMEM37, ENTPD5, SLC10A5, ARHGAP42, PPP2R3A, CHP2, PHYH, CR1, CIITA, ATP1B3, RNASE1, NPY1R, SEMA7A, PNO1, NAV2, CD2AP, SCIN, IFI16, OTULIN, TNFSF9, BTN2A2, LRRC19, PGGT1B, PIM2, GPD1L, RAMP3, FRYL, RPL10L, THBD, SLC39A5, CD22, GPR171, SLC28A3, ACVR2A, SLA2, FGFR3, IL15RA, RIMKLA, RASGRP1, TMEM170A, SPINK1, PLEKHG2, PLPP1, PCSK5, MIPOL1, FBXL3, RAB11FIP1, AMACR, ROS1, PBLD, CYTIP, FAM110C, XDH, CD5, TNNC2, PAQR5, HSF5, AUH, CXCR2, CPEB3, PDCD11, CD55, SIAE, PDE4B, PPP2R5B, FAM216B, RILPL2, AP3S2, TMEM116, ARID5A, NHEJ1, MAST2, CRYL1, PRKACB, GIPC2, SNX13, CCL28, ZNF57, ACER2, MSGN1, APLP2, ACSL5, CDH11, ZNF91, SLC9A2, MARCKS, E2F5, PLA2G12A, KYNU, PTPN7, C9orf152, ANKRD44, OSBPL1A, PALM2AKAP2, GAS2L3, SGK2, MMP3, SLC39A14, SYNJ2BP, LTF, NPLOC4, STAT3, PPP1R36, KLK12, IKBKE, SELENBP1, SLC17A4, ERLIN2, HGD, CCR4, TMIGD1, PLA2G2D, DYRK2, ASPH, SLC37A1, HSD17B11, MGAT4A, ACAD10, TTC24, RNF125, APOL3, MYH15, CLEC17A, EIF4EBP2, PADI2, ETFDH, CYRIA, SPOPL, TMEM98, BDH2, CKB, BKGD, SH3BGRL2, TDP2, PPIF, POU2F2, CD300E, MACF1, BICD1, CEACAM5, NAA35, ZG16, SYTL4, P2RY4, CD96, CD164, HYCC2, YARS1, PNOC, STON2, ALPI, MIER3, SLC35C1, SEC14L5, HNMT, GNG12, LZIC, RAVER2, CNNM2, TIGD6, PHC3, CYP3A4, NIPAL1, SPPL2A, ACADS, SNX20, ALOX5, BCAS1, CIPC, TRIB2, DENND4C, SMPDL3A, GNA15, LYRM7, CCNJL, OTUD7B, CAMK2N1, ITPKA, PATJ, CDKL1, STK39, PANK3, NR5A2, PLCG2, LYPD8, INSYN2B, PXMP4, MUC13, TYMP, PLEKHB2, SUB1, MEP1A, ABAT, HEPACAM2, AEN, CXADR, AGL, LPXN, MOB3B, RUNDC3B, FCMR, HAVCR1, LIMA1, GBP5, TREM1, MAP4K2, TRIM29, NDUFS1, TTPA, AKAP9, UTP15, STRADB, BATF, ITGAL, NCS1, ARHGEF2, OXR1, GPR160, PLA2G12B, RNF19B, DDC, UCP2, ARHGEF37, GMNN, NEURL1B, PGAP4, PLCE1, TINCR, CDC42BPA, ANK1, EXPH5, BHLHE40, PKIB, XK, SEMA6A, ZNF726, TTLL3, NAALADL1, FAM241B, DNAH7, EVL, FAM3B, FXYD3, LYSET, UBL3, GATA6, NEBL, TCN1, FCHSD2, AKAP19, SLC67A2, ELOVL5, SMURF1, MLLT11, LAMP2, LGR4, SLC35A3, ANPEP, HHLA2, SLC35G1, MYO1D, SOWAHA, SORL1, KCNK6, TMEM144, CAMK2D, ICOS, MMP9, KCNE5, FAM177A1, MATN2, ADD3, PRKCH, NFATC1, FMO5, RSPH3, SIPA1L2, ABCD3, HSD17B2, STMN3, PRDX6, NBEAL1, S1PR4, IL1B, RELT, EDN3, MAOA, CDH3, DNMBP, LIMD2, IFITM3, MBOAT2, HS6ST1, SEPTIN9, ANK3, HOXA13, SELL, RHOU, TC2N, FOXJ3, MYH10, SLC17A8, JAK3, RNF43, PDE4D, SLC36A1, LCP2, TRHDE, SLC22A4, CTDSPL, FBXO48, TMC5, TM6SF2, GRIK2, SELP, MEOX1, CMTM4, IL2RA, RABEP2, MT1F, TDO2, CYP4F12, INHBA, C3, CNTN3, ETF1, TMCC3, UGT1A7, NDUFA5, TLE1, RALGDS, DSP, SESN1, CTLA4, USP1, SLC7A5, TSPAN7, SLC2A3, GALE, MRPL35, PCSK1, POF1B, NHSL1, PEA15, RMDN2, SACS, RALGPS2, ZBTB7C, PECR, SEMA3F, GOLIM4, TLDC2, MMP7, PIK3CD, ACSS2, GIMAP5, FMNL3, ACOX1, GPR176, SMIM14, COL4A1, TENM4, VIPR1, PPP6R2, EDN2, DUSP2, BMP3, ETV7, SPOCK2, ZBP1, CYP4X1, CETN3, TMEM63C, BCLAF3, MKRN1, ANXA4, RFTN1, NAAA, DENND3, IL33, TMEM131, LAMP3, ITPR1, TMCO1, MAGI1, TPRG1L, HSPA6, SMKR1, FLOT1, CLMN, GINM1, RNF152, S1PR2, A1CF, ABCA5, AP5M1, SLC25A34, SERINC5, PRR15, CXCR6, SPRYD7, TFCP2L1, VTI1B, TLCD4, FMO4, COBL, RNF128, CTSH, SULT1A1, TNFSF10, PFKP, NECTIN3, PCDH17, POGLUT2, VIL1, FAM162A, MACIR, CD2
Column: mmc5.xlsx-Ark1-Unnamed_4
Caption: Multimedia component 5

Paper: PMC8844606
